Source: Rummagene, which extracts columns of genes from supplementary tables. Genes are given as human symbols even where the study used another organism, and not in the table's order.

Genes (5): CYP1A2, CYP2C19, CYP2C9, CYP2D6, CYP3A4
Column: 1471-2210-10-8.nxml--Isoforms; 1471-2210-10-8.nxml--CYP_Isoform
Caption: independent dataset. As described in materials and method section, independent dataset consists of total 1**4**  Performance of SVM based isoform models on an Independent dataset. Multiple labels were assigned for substrates having SVM score more than default threshold for multiple isoform modelsCYP3A4CYP2D6CYP1A2CYP2C9CYP2C19Average

Paper: PMC2912882
